Paper: PMC5209260
Source: Rummagene, which extracts columns of genes from supplementary tables. Genes are given as human symbols even where the study used another organism, and not in the table's order.

Column: v1.xml-Table_4-gene
Genes (20): ALCAM, ATP2C1, BAP1, BCKDHB, CD1C, CDC25B, CRHBP, DCAF8, GEMIN2, GNLY, INPP4B, INPP5A, NHERF2, PPP3CB, PTTG1IP, RPS6KB2, TERF2, TNFAIP2, TSPAN3, UBE2D2
